Source: Rummagene, which extracts columns of genes from supplementary tables. Genes are given as human symbols even where the study used another organism, and not in the table's order.

Genes (6): ANKUB1, COMMD2, HLA-DPB1, PADI3, PLA2G4F, SCRN3
Column: v1.xml-Table_6-Gene_symbol

Paper: PMC13619445
